Paper: PMC9824974
Gene lists read by software from the paper's tables and supplementary files (Rummagene). Names were converted to human gene symbols, whatever the organism studied; row order is not kept.

Column: 12014_2022_9390_MOESM3_ESM.docx-0-Gene_names
Caption: overlap, indicating the proteomic differences in colon cancer patients with different ages. The top **3**  Additional file 3: Significantly changed proteins found in patients
Genes (13): ACTG1, APCS, APOL1, C9, CD5L, ECM1, F9, HPR, IGFALS, SERPINF2, SHBG, TF, VWF

Column: 12014_2022_9390_MOESM3_ESM.docx-1-Gene_names
Caption: overlap, indicating the proteomic differences in colon cancer patients with different ages. The top **3**  Additional file 3: Significantly changed proteins found in patients
Genes (8): ACTG1, APOC4, CFD, ECM1, EFEMP1, IGFALS, LPA, S1PR1
